Source: Rummagene, which extracts columns of genes from supplementary tables. Genes are given as human symbols even where the study used another organism, and not in the table's order.

Genes (15): CYP19A1 THBS2 SPP1 AMH TIMP1 IGFBP5 GADD45A GAPDH PLAUR PLA2G1B GPX3 CCL2 FSHR SCD SELP
Column: 1477-7827-8-11.nxml--Gene_name
Caption: Cluster analysis also identified two major clusters in the gene axis. One cluster contained **3**  List of differentially expressed genes in cluster B as compared with cluster AAMHCITED1CYP17CYP19CXCL14FOSFSHRFSTGCLCGPX3GUCA1AHSD17B1IGFBP2INHAINHBAPlGFPLA2G1BPTHLHRGNSCDSERPINF2SLC39A14SRGNTMEM20TNFAIP6TRB2

Genes (24): FOS FST SLC35G1 SCD FSHR CXCL14 HSD17B1 INHA RGN AMH GUCA1A TNFAIP6 SRGN SERPINF2 PTHLH GCLC INHBA GPX3 CYP19A1 SLC39A14 IGFBP2 CYP17A1 PLA2G1B CITED1
Column: 1477-7827-8-11.nxml--Gene_symbol

Paper: PMC2833166
